Source: Rummagene, which extracts columns of genes from supplementary tables. Genes are given as human symbols even where the study used another organism, and not in the table's order.

Genes (13): SRSF10 SRSF7 SRSF5 SRSF1 SRSF9 SRSF8 SRSF6 SRSF4 SRSF2 SRSF3 SRSF12 HNRNPA1 SRSF11
Column: 13046_2021_1877_MOESM1_ESM.docx-1-Unnamed_0
Caption: Human CAC cell lines including Caco-2, HT-29, HCT-11**6**  Additional file 1: Table S1. Patients information of primary cohort. Table S2. Correlations between MKNK2 alternative splicing and splicing factors on mRNA levels. Table S3. Correlation between protein expression level and clinical features of colon adenocarcinoma patients in validation cohort. Table S4. Kaplan-Meier survival analyses for colon adenocarcinoma patients. Table S5. Cox-regression analysis for overall survival of colon adenocarcinoma patients. Table S6. Antibodies, chemicals, siRNAs, shRNAs, and primers in this study. Figure S1. Correlations between MKNK2 alternative splicing with patients’ characteristics in primary cohort. Figure S2. Correlations between splicing factors and MKNK2 alternative splicing in CAC tissues. Figure S3. Correlations between SRSF1 protein expression and MKNK2 alternative splicing in CAC tissues. Figure S4. Correlations between upstream kinases and MKNK2 alternative splicing in CAC tissues. Figure S5. SRSF1, SRPK1, and SRPK2 are upregulated in CAC tissues. Figure S6. Effects of SRPKs on cell proliferation can be altered by Mnk2b and TNPO3. Figure S7. SRPKs modulate SRSF1 phosphorylation, nucleus transportation, and MKNK2 alternative splicing. Figure S8. Functions of PP1α on modulating SRSF1-dependent MKNK2 splicing. Figure S9. Functions of PP1α on modulating proliferation and SRSF1-dependent MKNK2 splicing in metastatic SW620 cells

Paper: PMC7893936
